Paper: PMC8144890
Source: Rummagene, which extracts columns of genes from supplementary tables. Genes are given as human symbols even where the study used another organism, and not in the table's order.

Column: main.nxml--Protein
Caption: levels in the heart, promote myocardial hypertrophic growth, and produce fibrosis and cardiac dysfunction55. **Table 1**  Biological functions of sirtuin proteins related to energy metabolismSIRT1SIRT2SIRT3SIRT4SIRT5SIRT6SIRT7
Genes (7): SIRT7, SIRT6, SIRT4, SIRT3, SIRT1, SIRT5, SIRT2
